Paper: PMC8456780 (part 5 of 10)
Gene lists read by software from the paper's tables and supplementary files (Rummagene). Names were converted to human gene symbols, whatever the organism studied; row order is not kept.

Column: mmc7.xlsx-cl15_ABM_vs_other_tissues-Supplemental_Table_6_Significantly_upregulated_genes_for_each_tissue_per_cluster_related_to_STAR_Methods_Quantification_and_Statistical_Analysis
Genes (1385): AATF, ABCA1, ABCA2, ABCB10, ABCC1, ABCF3, ABHD17A, ABHD17C, ABI1, ABI3, ABL1, ABRAXAS2, ABTB3, ACAD10, ACADSB, ACCS, ACER3, ACO2, ACSF3, ACSM3, ACTA2, ACTR8, ACVR2A, ADAMTS1, ADCK2, ADGRA3, ADGRG6, ADHFE1, ADRA2A, AFTPH, AGL, AGPAT3, AGPS, AGTPBP1, AHCYL1, AHCYL2, AHNAK, AKAP19, AKAP8L, AKR1C3, AKT1, ALAD, ALDH3A2, ALDOA, ALG10, ALG13, ALKAL2, ALKBH6, ALMS1, ALYREF, ANAPC1, ANAPC10, ANAPC11, ANGPTL6, ANKRD10, ANKRD13A, ANKRD17, ANKRD9, ANO6, AOPEP, AP1S2, AP3S2, AP4B1, APH1B, APLF, ARAP2, AREG, ARG2, ARHGAP21, ARHGEF5, ARHGEF6, ARHGEF9, ARID5A, ARIH2, ARL10, ARL14EP, ARL2, ARL4C, ARL8A, ARL8B, ARMH1, ARMH3, ARPC1A, ARPC1B, ARPP19, ARRDC2, ASNS, ASXL1, ATAD2B, ATAD3B, ATG13, ATG2A, ATG7, ATP11B, ATP23, ATP6V1A, AVP, AZIN1, B3GALT6, B3GALT9, B3GNT5, BAK1, BANK1, BBS2, BCAS3, BCDIN3D, BCL3, BCL7C, BCLAF3, BCR, BEND5, BEST1, BEX1, BEX2, BEX5, BHLHE40, BHLHE41, BLVRB, BNIP2, BOD1L1, BOLA1, BORCS5, BPHL, BRD1, BRD4, BRD8, BRI3, BRWD1, BSPRY, BTBD1, BTBD3, BTBD9, BTG2, BTG3, BTN2A2, BTN3A1, C11orf68, C17orf75, C1R, C1S, C1orf162, C1orf21, C1orf52, C20orf96, C6orf62, C8orf88, C9orf43, C9orf85, CA5B, CALHM6, CALM3, CAMKK2, CAMTA1, CAPN10, CAPN11, CAPN12, CAPN7, CAPNS1, CARM1, CARMIL1, CARS2, CASP4, CAVIN1, CBFA2T3, CBFB, CBL, CBR1, CBX4, CCDC102A, CCDC127, CCDC138, CCDC171, CCDC25, CCDC42, CCDC71L, CCDC77, CCDC88B, CCDC9, CCHCR1, CCNB1IP1, CCND2, CCNH, CCSER1, CCSER2, CCZ1B, CD81, CD99L2, CDC42BPA, CDC42BPB, CDC42EP5, CDC73, CDCA2, CDCP1, CDH7, CDIP1, CDK17, CDK5RAP1, CDK6, CDKN1B, CDV3, CDYL, CEBPA, CEBPB, CENPP, CEP162, CEP170, CEP55, CEP70, CEP95, CERK, CFAP44, CFAP68, CFP, CGGBP1, CHIC2, CHML, CHMP2B, CHMP3, CHMP4A, CHMP6, CHP1, CHPT1, CHRNB1, CHST10, CIBAR1, CIC, CITED4, CLIC2, CLINT1, CLIP2, CLK3, CLTB, CLU, CMPK1, CNNM2, CNOT1, CNOT6, CNST, CNTROB, COA7, COG3, COL18A1, COL24A1, COL9A2, COPZ2, COQ7, COQ8A, COQ9, COX14, COX16, CPED1, CPNE1, CPNE2, CPPED1, CPSF4, CPTP, CRAT, CREB3, CRHBP, CRISPLD2, CROCC, CRTC1, CRTC2, CSGALNACT2, CSKMT, CSNK1E, CSNK1G1, CSNK1G2, CSRP1, CTBP2, CTDSP1, CTDSPL, CTSF, CTSZ, CTU1, CUEDC2, CUL9, CXCL3, CXXC5, CYLD, DBF4, DCAF8, DCTN6, DDAH2, DDC, DDHD2, DDX42, DDX49, DEAF1, DENND11, DENND6A, DEPDC1, DGCR6L, DHRS11, DHRS4, DHX37, DHX8, DIDO1, DIP2B, DLGAP4, DNAAF5, DNAJB12, DNAJC13, DNAJC16, DNAJC21, DNAJC5, DNM3, DOK5, DOT1L, DPY19L2, DPYD, DUS1L, DUSP22, DUSP23, DUSP3, DXO, DYNLL2, DYNLT1, DYRK1A, DYRK1B, E2F6, ECE1, EFCAB6, EFNB2, EHBP1L1, EID2, EIF3B, EIF4B, EIF4E3, EIF4EBP2, EIF4G3, EIF5A, ELANE, ELK3, ELL2, ELMO2, ELOB, EMB, EME2, EMID1, EML3, ENC1, ENO2, ENOSF1, ENTPD4, ENTR1, EPC2, EPDR1, ERCC2, ERCC5, EREG, ERF, ESR1, ESYT2, ETFBKMT, ETS1, ETS2, ETV6, EVA1B, EXD2, EXOC3, EXOSC6, EXOSC7, FAABTP, FAF1, FAH, FAHD2B, FAM117A, FAM135A, FAM161A, FAM168B, FAM171B, FAM219A, FAM229B, FAM50B, FAM53B, FAM78A, FAM89B, FAM90A1, FBH1, FBL, FBP1, FBRSL1, FBXL15, FBXO25, FBXO3, FBXO30, FBXO48, FBXW5, FCHSD1, FCHSD2, FDX2, FDXACB1, FECH, FHL1, FIS1, FKBP5, FLI1, FLOT1, FMNL3, FNBP4, FNDC7, FOSL2, FOXK2, FRAT1, FRYL, FYTTD1, FZD7, GAB1, GABARAP, GABBR1, GABPB2, GADD45A, GADD45B, GADD45G, GALNT1, GALNT12, GATA1, GATAD1, GBP5, GCNT2, GDAP1, GFOD1, GGA3, GGACT, GGT7, GK, GLB1L2, GLIPR2, GLTP, GLUL, GLYATL2, GMFB, GNA12, GNA13, GNA15, GNAI2, GNPDA1, GNPTG, GOLGA6L10, GOLGA6L9, GOLGA8A, GORASP1, GPAM, GPAT3, GPD2, GPR171, GPR27, GPSM3, GRAMD1B, GRAP, GRB2, GRIN3B, GRK2, GSK3B, GSTA4, GSTM2, GTF2A1, GTF2IRD2, GTF2IRD2B, GTPBP10, GTPBP6, GUCY1B1, GYS1, H1-0, H1-10, H1-2, H1-3, H1-4, H2AC11, H2AC20, H2AC21, H2AC25, H2AC6, H2AJ, H2BC15, H2BC21, H3C12, H3C2, H3C8, H4C1, H4C11, H4C5, HACD4, HACE1, HAGH, HARBI1, HAUS4, HBB, HBEGF, HBP1, HCAR2, HCCS, HDAC9, HDGF, HDGFL2, HEATR6, HEBP1, HEBP2, HECA, HELB, HELQ, HERPUD2, HESX1, HHAT, HIF1A, HINT2, HINT3, HIVEP2, HLA-F, HLF, HMCES, HMG20B, HMOX1, HNRNPAB, HOMER3, HOPX, HOXB4, HPS1, HPS5, HROB, HSD11B1L, HSH2D, HSPA4L, HTR1F, ICE2, IDNK, IER5, IER5L, IFI27L2, IFT54, IFT70A, IFT74, IGBP1, IGLON5, IL11, IL12RB2, IL18, IMMP2L, INAFM2, INF2, ING2, INO80, INPP5B, INPP5F, INTS7, INVS, IP6K1, IPMK, IQSEC3, IRAK1, IRAK3, IRAK4, IRF2BP2, ISG20, ITCH, ITGA9, ITPRIPL2, IWS1, JAK2, JARID2, JOSD1, JUP, KANK2, KAT7, KAT8, KBTBD3, KCMF1, KCNJ14, KDM1A, KDM4A, KDM4B, KIAA0753, KICS2, KIF13A, KIF2A, KIF2C, KIF3A, KLF16, KLF2, KLF9, KLHL15, KLHL20, KMT2B, KRABD4, KRT10, KRT8, KSR1, LAMTOR1, LANCL1, LAPTM4B, LARP4B, LAS1L, LATS2, LCORL, LDAF1, LGALS9, LIMCH1, LIMK1, LIMS1, LIN7C, LIX1L, LMO2, LNPK, LONP1, LRCH3, LRP2BP, LRRC34, LRRC75A, LSM14A, LSM3, LTBP4, LTC4S, LTO1, LUC7L2, LY6G5C, LYL1, LYPLAL1, LYRM1, LYRM9, LYST, MACC1, MAFF, MAFK, MAGI3, MAN1A1, MAN1A2, MAN2A2, MAP2K2, MAP2K3, MAP2K5, MAP3K4, MAP3K8, MAP4K5, MAP7, MAPK8IP3, MARCHF3, MARCHF8, MARCHF9, MASTL, MAT2A, MATCAP1, MAVS, MBD2, MBNL1, MCAM, MCM9, MCOLN1, MEAF6, MED12L, MED13, MED9, MEF2D, MEIS1, MEX3C, MFSD6, MGAT4A, MGLL, MICAL3, MIER1, MIER2, MIF4GD, MIIP, MINDY3, MKNK1, MLH3, MLLT6, MMP2, MMP24OS, MNMIP1, MOB1A, MOCS2, MORN2, MOSMO, MPDZ, MPP3, MPRIP, MPV17L, MRFAP1L1, MRGBP, MRPL10, MRPL12, MRPL16, MRPL45, MRPL9, MRPS31, MSANTD4, MSMP, MSRB3, MT-ATP8, MTA2, MTERF2, MTERF4, MTG2, MTHFD1L, MTHFD2L, MTHFS, MTMR3, MTPN, MX1, MXD1, MXD4, MXI1, MYBBP1A, MYCBP2, MYCN, MYEF2, MYL9, MYO18A, MYO1C, MYO5A, MYO5C, MZT2B, NAA40, NACC2, NAF1, NAIP, NANOS3, NAPB, NAPG, NAPRT, NAV1, NBL1, NBN, NBPF15, NCBP2AS2, NCK2, NCOA1, NCOA4, NDEL1, NDRG1, NDUFB8, NDUFC1, NDUFS4, NDUFS5, NEDD4, NEDD4L, NEK3, NEK8, NENF, NEU3, NEU4, NFATC2IP, NFIA, NFIC, NFIL3, NFIX, NFKBIZ, NFYA, NFYB, NGRN, NHERF2, NHSL2, NHSL3, NIBAN1, NKAP, NKD1, NLK, NLRC3, NMB, NOCT, NOP2, NOTCH1, NPAT, NPLOC4, NQO1, NQO2, NR1H2, NR4A3, NRIP1, NSA2, NSMF, NT5M, NUB1, NUDCD2, NUDT16, NUDT16L1, NUDT18, NUDT19, NUP98, NYNRIN, OARD1, OAS2, OBSCN, OBSL1, ODAD3, OGFOD2, OGG1, OLA1, OPHN1, OPTN, OSGIN2, OSM, OTUD5, OVGP1, OXT, PACS1, PALB2, PALM, PANK3, PANX1, PAPOLG, PARD3B, PARG, PARP11, PARP16, PARP2, PARP8, PATL2, PBX1, PCDH9, PCDHGA12, PCDHGB2, PCED1A, PCGF3, PCLO, PCMTD1, PCNP, PCSK1N, PCSK4, PDCD2, PDCD2L, PDE12, PDE4B, PDE4DIP, PDE6D, PDE7A, PDZK1IP1, PELI2, PELP1, PET117, PEX1, PEX5, PGAP3, PGM5, PHC1, PHF12, PHF7, PHF8, PHLDB2, PHYH, PHYKPL, PIK3CB, PIK3R1, PIM3, PIP5K1B, PIP5K1C, PIR, PJVK, PKD1, PKN1, PLCB1, PLD6, PLEKHA2, PLGRKT, PLPBP, PLS3, PLXDC2, PMAIP1, PMM2, PNO1, PNPLA6, PNPO, PNRC1, PNRC2, POGLUT3, POLA1, POLB, POLI, POLR1D, POLR1F, POLR3F, POLR3GL, POM121C, PON2, POP1, PORCN, PPP1R12C, PPP1R14A, PPP1R14B, PPP1R35, PPP2R2D, PPP2R5E, PPP3CA, PPP6C, PPP6R3, PRDM4, PRKACA, PRKAG2, PRKG2, PROSER1, PRPSAP1, PRRG4, PSD3, PSMB9, PSMG2, PSTPIP1, PSTPIP2, PTBP2, PTBP3, PTGS1, PTMS, PTP4A2, PTPN1, PTPN14, PTPN18, PURB, PUS10, PUS3, PYGB, PYGL, PYM1, PYROXD1, QKI, QTMAN, RAB13, RAB14, RAB1B, RAB21, RAB33B, RAB37, RAB4B, RABIF, RABL2A, RABL3, RAC2, RAF1, RALGAPA1, RAP2B, RASSF1, RASSF3, RBAK-RBAKDN, RBL1, RBM15, RBM38, RBM43, RC3H2, RCAN3, RECK, RELA, RELL2, REPIN1, REXO2, RFLNB, RFNG, RFWD3, RGS14, RGS18, RHOB, RHOC, RIN3, RIOK3, RIOX1, RIT1, RLIM, RMC1, RNASEK, RNF103, RNF113A, RNF125, RNF144A, RNF144B, RNF168, RNF187, RNF19B, RNF215, RNF38, RP2, RPA4, RPTOR, RPUSD1, RPUSD2, RRAGC, RRBP1, RSBN1, RTL8A, RTN2, RUFY1, RUNX2, RWDD4, RXRA, SACM1L, SACS, SAMD12, SAMD13, SANBR, SAP30BP, SAV1, SBF2, SCAND1, SCARB2, SCLT1, SCN1B, SCOC, SDCCAG8, SDHB, SDSL, SEC22B, SELENOM, SENP6, SEPHS2, SERAC1, SERPINB6, SESN3, SGMS1, SHLD2, SHMT2, SHTN1, SIAH1, SIGLEC9, SIK1, SIK2, SIKE1, SKI, SLA2, SLC11A1, SLC16A13, SLC16A7, SLC16A9, SLC20A2, SLC25A22, SLC25A30, SLC25A35, SLC25A39, SLC25A43, SLC26A2, SLC29A3, SLC2A9, SLC30A1, SLC35A2, SLC35D2, SLC35E3, SLC35F5, SLC35G2, SLC36A4, SLC4A8, SLC9B2, SLFN13, SMAD1, SMAD4, SMAP2, SMARCA2, SMG8, SMIM10, SMIM10L1, SMIM19, SMIM20, SMPDL3B, SMYD4, SNIP1, SNN, SNTB1, SNX16, SNX17, SNX7, SOCS1, SOCS3, SOD2, SORBS3, SORT1, SOS2, SP1, SPACA9, SPATA2L, SPECC1L, SPG11, SPIN1, SPIN4, SPINDOC, SPIRE1, SPOCK3, SPOPL, SPPL2B, SQOR, SRCAP, SREBF2, SRP72, SRPK1, SRRD, SRSF9, SS18L1, SSBP4, SSC4D, SSH1, ST3GAL2, ST6GAL2, ST8SIA6, STAC, STAMBP, STARD10, STAT1, STAT5B, STAT6, STEEP1, STK16, STK17B, STK38, STON1, STON2, STRN3, STRN4, STUB1, STX4, STX5, STXBP5, SUMO3, SUPT5H, SUPT6H, SYCE1L, SYS1, SZRD1, SZT2, TAF10, TAF4, TAF8, TAMALIN, TAOK2, TAPT1, TASOR, TAX1BP3, TBC1D1, TBC1D13, TBC1D2, TBC1D20, TBC1D22A, TBC1D4, TBC1D5, TBCCD1, TC2N, TCEA2, TCEAL9, TCTN1, TDRD3, TEC, TENT4B, TERF2, TET2, TEX9, TGFBRAP1, TGS1, THAP1, THEMIS2, TIGD3, TIMM22, TIMM23B, TIMM8A, TIMMDC1, TIMP2, TLE2, TLE5, TLR4, TMCC1, TMCO4, TMED8, TMEM150A, TMEM222, TMEM238, TMEM259, TMEM263, TMEM64, TMEM65, TMSB4Y, TNFAIP1, TNFAIP3, TNIP2, TNNC2, TNNI3, TOLLIP, TPBG, TPD52L1, TPM1, TPM4, TRAF3, TRAK1, TRAM2, TRAPPC10, TRAPPC12, TRAPPC2B, TRDMT1, TRIM14, TRIM21, TRIM23, TRIM25, TRIM28, TRIM37, TRIM52, TRIM60, TRIM62, TRIM8, TRIO, TRIP4, TRIP6, TRMO, TRMT6, TRPS1, TSPAN33, TSPO, TSPYL2, TSPYL5, TSTD1, TSTD2, TTC32, TTF2, TTI1, TUBGCP2, TUSC1, TUT7, TVP23C, TXNDC5, TXNIP, TYK2, TYSND1, UAP1, UBAC1, UBALD2, UBAP1, UBE2D2, UBE2D4, UBE2F, UBE2M, UBE2Q1, UBE2Q2, UBE4A, UBL3, UBL4A, UBN2, UBTD2, UBTF, UCHL1, UNC119B, UNKL, UPF3A, UPP1, URGCP, URI1, USF1, USF2, USP22, USP25, USP34, USP36, USP38, USP40, USP46, USP49, USP7, USPL1, UTP6, UTRN, UTY, UVRAG, VAMP5, VMAC, VPS13A, VPS13B, VPS26A, VPS51, VPS54, VTI1B, VWF, WASF1, WASHC2A, WASL, WBP1L, WDFY1, WDR20, WDR26, WDR4, WDR55, WDR59, WDR62, WDR74, WDTC1, WIPF1, WIZ, WWC3, WWP1, XPO6, XPO7, XYLT1, YBX3, YJU2, YJU2B, YPEL4, YTHDF1, YY1, ZBED3, ZBED6, ZBTB10, ZBTB20, ZBTB37, ZBTB39, ZBTB8B, ZC2HC1A, ZC3H12A, ZC3H12C, ZC3H7B, ZCCHC2, ZDHHC20, ZDHHC5, ZFAND2B, ZFP69B, ZFP91, ZFPM1, ZFR, ZFYVE1, ZHX3, ZMYND11, ZNF107, ZNF148, ZNF154, ZNF157, ZNF160, ZNF224, ZNF225, ZNF227, ZNF230, ZNF236, ZNF239, ZNF273, ZNF280C, ZNF280D, ZNF296, ZNF324, ZNF33A, ZNF35, ZNF382, ZNF385D, ZNF394, ZNF407, ZNF408, ZNF41, ZNF432, ZNF446, ZNF462, ZNF496, ZNF507, ZNF514, ZNF516, ZNF540, ZNF544, ZNF548, ZNF550, ZNF551, ZNF566, ZNF568, ZNF57, ZNF578, ZNF579, ZNF580, ZNF581, ZNF582, ZNF587, ZNF589, ZNF593, ZNF609, ZNF618, ZNF627, ZNF639, ZNF662, ZNF668, ZNF678, ZNF682, ZNF684, ZNF688, ZNF717, ZNF718, ZNF746, ZNF761, ZNF77, ZNF776, ZNF785, ZNF789, ZNF83, ZNF852, ZNF880, ZNF888, ZP3, ZRANB1, ZRANB3, ZSCAN12, ZSCAN16, ZSCAN26, ZSWIM1, ZZEF1

Column: mmc7.xlsx-cl16_eFL_vs_other_tissues-Supplemental_Table_6_Significantly_upregulated_genes_for_each_tissue_per_cluster_related_to_STAR_Methods_Quantification_and_Statistical_Analysis
Genes (173): AARS1, AASDH, ABI3, ADPRS, AKAP1, ALKBH4, ANKLE1, ANKRD46, AOAH, AP4M1, APEX2, ARFRP1, ARHGAP18, ARMC6, ASGR2, ATG4C, BANK1, BET1, BIRC5, BYSL, C11orf21, C14orf119, C1orf174, C4orf46, CACNA2D3, CASP3, CCDC137, CCDC86, CCNB1, CCNB2, CCR2, CD180, CD1C, CD1D, CD200, CD300A, CD300C, CD68, CDC20, CDC6, CDIP1, CEP15, CES1, CHCHD4, CHD7, CIDEB, CISD1, CLEC10A, COMMD5, COPS7B, COQ5, CPT2, CRK, CSTF1, CTPS1, DAB2, DDX56, DHODH, DHRS9, DLAT, DNAJA3, DOK1, DSN1, ENHO, ERAL1, EXOSC3, EXOSC4, FADD, FAHD1, FASTKD4, FBLN2, FTSJ3, GALE, GEMIN7, GLRX2, GNPDA1, GPANK1, GRWD1, HBG2, HCK, HMGCL, HNMT, HVCN1, ID1, IGF2BP1, IGF2BP3, IGFBP2, INKA1, INTS14, JPT2, KCTD12, KIF17, LTB, MCM10, METTL13, METTL3, MFAP1, MIX23, MKKS, MRM2, MRPL35, MRPL39, MRPL49, MRRF, MSRB1, MTERF3, MTRFR, NAGK, NCF1, NCF2, NDRG2, NOC3L, NR2C2AP, NSUN2, NUP62, NVL, OBI1, PCK2, PHF23, PLBD1, PLPBP, POLR1G, PPAN, PPIL1, PREB, PRKCD, PRSS21, PTGES2, PYCR1, RAB29, RAB35, RAB7B, RANGAP1, RASSF7, RCCD1, RETN, RFC3, RGS18, RHOC, RNF34, RRM2, RRP1, RRS1, S100B, SART3, SDHAF1, SERPINH1, SIGLEC14, SLA, SLC16A3, SLC25A19, SLC43A3, SMUG1, SNAPC5, SUSD3, TACO1, TADA2A, TIFAB, TIPE2, TLR10, TMEM222, TMEM60, TNFRSF13C, TUBG1, UBE2C, UBE2T, UBL4A, UMPS, VAPB, WDR3, WDR75, WDR77, ZNF296

Column: mmc7.xlsx-cl16_FL_vs_other_tissues-Supplemental_Table_6_Significantly_upregulated_genes_for_each_tissue_per_cluster_related_to_STAR_Methods_Quantification_and_Statistical_Analysis
Genes (29): ATF3, CALHM6, COPS7B, DDIT3, DDX28, FBXL12, GEMIN7, GNG11, HMGCS1, HOPX, HPGDS, IFI6, IMMP2L, ING4, LDLR, MDK, NECTIN2, PTGS2, RAMP1, RGS14, RHOH, SLC29A1, SMG9, STK16, TIMM10B, TMEM216, TSPAN13, ULK3, ZNF296

Column: mmc7.xlsx-cl16_FBM_vs_other_tissues-Supplemental_Table_6_Significantly_upregulated_genes_for_each_tissue_per_cluster_related_to_STAR_Methods_Quantification_and_Statistical_Analysis
Genes (49): ADAM17, ARL5B, ATF3, ATP2C1, CCL3, CCL3L1, CCL4, CD69, CD7, CD83, CSRNP1, CXCL8, DLK1, DUSP10, EMP1, FBLN1, GADD45A, GNG11, H2AC6, H2AC8, HSPA1A, ICAM1, ID1, IFI6, IGF2BP1, IL1B, LMNA, MARCKS, MDK, MZB1, NINJ1, PHLDA1, PLK3, PRTN3, PTGER2, PTX3, RASGEF1B, RGS1, RHOB, RHOH, SERTAD1, STX11, TAGAP, TIPARP, TNFAIP3, TNFRSF12A, TRH, TRIB1, ZC3H12A

Column: mmc7.xlsx-cl16_PBM_vs_other_tissues-Supplemental_Table_6_Significantly_upregulated_genes_for_each_tissue_per_cluster_related_to_STAR_Methods_Quantification_and_Statistical_Analysis
Genes (325): A1BG, AAK1, ABHD17A, ABHD2, ABR, ACSL4, ADCK2, AFF1, AGPAT5, AGTPBP1, AGTRAP, AIG1, AKNA, AKT1, ALCAM, ANKRD44, ANTXR2, APAF1, ARCN1, ARFGEF1, ARHGAP1, ARHGAP17, ARHGAP26, ARHGEF40, ARL4C, ASAP1, ASRGL1, ATAD2B, ATL3, ATM, ATP2B4, ATP8B4, B3GALT6, B3GNT7, BAHCC1, BICD2, BLNK, BLVRA, BRCA1, BRD1, BTBD2, BTN3A2, C1orf21, C8orf82, CAB39, CAMKK2, CARS2, CAST, CBL, CBR1, CCM2, CCNY, CD2AP, CD38, CDYL, CENPB, CERK, CIITA, CIMAP1B, CLEC12A, CLEC4A, CLMB, CLPTM1L, CNTLN, COPRS, CPT1A, CREBZF, CRYBG1, CSNK1G2, CSNK2A2, CTSH, CYFIP1, DACH1, DBP, DDX11, DDX42, DOCK10, DOCK11, DOCK5, DST, DUS1L, E2F1, EDEM3, EEA1, EHBP1L1, EIF4G3, ELK4, EMILIN2, ENDOG, ENTR1, ERC1, EXOC4, FAM111A, FAM111B, FAM89B, FBP1, FBRSL1, FCER1A, FCHSD2, FGL2, FHL1, FKBP15, FKBP5, FNDC3B, FRAT2, FRYL, FUT7, FYN, GATAD1, GCLC, GNPTG, GOLGA3, GOLM2, GRK6, GSK3A, GTPBP6, HDGFL2, HLA-DQA1, HLA-F, HPS5, HRAS, IFI27L2, IL16, IL17RA, IL18, IRAK1, IRAK3, ITPK1, ITPR2, JAK2, KDM1A, KDM5C, KIAA2013, KLF13, KLF9, KMT2B, KMT5A, LAIR2, LARP4, LARP4B, LCORL, LCP2, LILRB4, LNPEP, LPGAT1, LPP, LRMDA, LRRC75A, LRRC8D, LTC4S, MAN1A1, MAP3K4, MAP4K4, MARK2, MARVELD1, MAVS, MBD2, MBD3, MBP, MBTD1, MBTPS1, MCPH1, MDN1, METRNL, MFSD12, MGLL, MIB1, MLLT6, MMS22L, MNDA, MNT, MPHOSPH9, MPND, MPRIP, MS4A7, MSL1, MSRB3, MT-ATP8, MT-ND6, MT1X, MTMR11, MXD4, MYB, MYO9A, MYSM1, NAIP, NCAPD3, NCOA1, NCOR2, NDRG1, NELFB, NF1, NFIC, NFX1, NIBAN1, NSD2, NSMCE3, NUMA1, OGT, PARN, PARP4, PAXBP1, PCNX1, PDE4DIP, PDE7A, PHACTR2, PHC2, PHKB, PIK3CD, PIKFYVE, PLCB2, PLCG2, PLEKHA3, POLD3, PPFIA1, PPM1K, PPP1R35, PPP2R2D, PREX1, PRKAR2B, PRKX, PRR14L, PTMS, PUM2, PURA, R3HDM2, RAB31, RBL1, RBM47, RETREG2, RIPOR2, RNF169, RNF213, RNPEPL1, ROCK2, RPAP2, RPRD1A, RRAGD, RRP36, RUFY1, RUFY3, RUNX2, SAMD1, SAP30, SEL1L3, SETDB2, SHTN1, SIPA1, SLC25A28, SLC44A1, SLC4A7, SLC71A2, SLC8A1, SLC9A7, SMAD2, SMARCD2, SMIM14, SPATS2L, SPG11, ST14, STK11, SUN2, TAF1, TAOK1, TARBP1, TASOR, TASOR2, TBC1D10B, TBC1D14, TBC1D22A, TCEAL3, TCF12, TET2, THAP12, TIMP2, TMED8, TMEM131, TMEM203, TMEM238, TMEM259, TMEM263, TMT1A, TNFAIP2, TNKS2, TOP2A, TRADD, TRAPPC10, TRAPPC12, TRIM14, TRIM22, TRIM25, TRIOBP, TRIP11, TSPAN33, TSPOAP1, TSR3, TST, UBN2, UBP1, UGCG, UGGT1, UNC93B1, USP7, UTRN, VAV3, VEGFB, VPS13A, VPS41, VPS53, WDFY4, WEE1, XPC, YPEL3, ZBED3, ZBTB20, ZDHHC5, ZMYM4, ZNF124, ZNF37A, ZNF43, ZNF609, ZNF652, ZNF787, ZNRF1, ZNRF2

Column: mmc7.xlsx-cl16_ABM_vs_other_tissues-Supplemental_Table_6_Significantly_upregulated_genes_for_each_tissue_per_cluster_related_to_STAR_Methods_Quantification_and_Statistical_Analysis
Genes (223): ABHD17C, ACBD5, ADNP2, AGFG1, AKT1, AP1G1, APC, ARHGAP26, ARL4C, ARL8A, ATF5, ATP13A3, B3GNT5, B3GNT7, B4GALT1, BACH1, BAG4, BCL3, BCL6, BCR, BEX2, BHLHE40, BLTP3B, BRD1, BRF1, BTAF1, CAMSAP1, CAPN2, CARM1, CASP8, CBX4, CD151, CDKN1B, CENPB, CES1, CHSY1, CIMAP1B, COG3, CREBBP, CSGALNACT2, CSNK1E, CTU1, CUL4A, CYTH1, DCTN4, DENND3, DGKD, DMXL1, DNM2, DSE, DYRK1A, EAF1, EDEM1, EHBP1L1, ELF4, ENPP4, EREG, ERO1A, FAM76B, FAM91A1, FBP1, FCER1A, FHIP2A, FOSL2, FURIN, GAB2, GABARAPL1, GAS6, GAS7, GLTP, GNA12, GNA13, GPR160, GPRIN3, GRAMD4, HBB, HBEGF, HOXA10, ICOSLG, IER3, IER5, IL10RA, JDP2, KBTBD11, KCMF1, KDM3A, KDM6A, KLF9, KLHL24, LACTB, LITAF, LRRC37B, LRRC8A, MAP2K1, MDM2, MED13, MED23, MED26, METRNL, MEX3C, MGAT4A, MGAT4B, MOB1B, MPND, MPRIP, MSL2, MTMR6, MXD1, MYO5A, MYO9B, NDEL1, NFIL3, NFKBID, NPIPB5, NUP98, OSBP, OSGIN2, OSM, OTUD1, PCGF5, PCIF1, PCNX1, PDE4B, PDE4D, PDXK, PDZD8, PER1, PFKFB3, PHC2, PICALM, PIK3CG, PLEKHM2, PPM1A, PRKAG2, PRKAR2B, PRMT2IP, PTAR1, PTMS, PTPN12, R3HDM4, RAB11FIP2, RANBP9, RAPGEF1, RARA, RASSF2, RASSF5, RBM38, RC3H2, RELL1, RELT, RFNG, RFTN1, RIN3, RIT1, RLF, RNF144B, RPRD1B, RUFY3, RYBP, S100A9, SEC14L1, SELENOO, SH3BP2, SH3BP5, SH3GL1, SH3GLB2, SLC15A4, SLC25A28, SLC2A3, SLC30A1, SLC35E1, SLC66A2, SLC7A5, SLC9D1, SNRK, SNX9, SOCS3, SOS2, SPATS2L, SPPL3, SRGAP2, SSX2IP, ST14, STX12, SULT1A1, SUSD6, SYNJ2, SYTL3, TAMALIN, TAPT1, TBC1D2B, TET2, TGFBI, TGFBR1, THEMIS2, TIMM23B, TLE3, TLK2, TMEM167B, TMEM170B, TMEM238, TNFAIP2, TRAPPC10, TSPAN33, UGCG, UHRF2, UPP1, USF3, USP12, UTF1, UTY, VEGFB, WASL, WDFY1, WDR26, WHAMM, ZDHHC20, ZFP91, ZNF254, ZNF350, ZNF487, ZNF598, ZNF787

Column: mmc7.xlsx-cl17_eFL_vs_other_tissues-Supplemental_Table_6_Significantly_upregulated_genes_for_each_tissue_per_cluster_related_to_STAR_Methods_Quantification_and_Statistical_Analysis
Genes (270): AARS1, AASDHPPT, ABHD10, ACTL6A, ACTR1A, AIDA, ALDH1A1, ALDH4A1, ALKBH2, ALS2, ANAPC7, ANGPT1, ANXA5, AP2A2, AP3M1, ARHGAP18, ARHGAP25, ARID3A, ARID5B, ASF1A, ASH2L, ATP6V1B2, BCL2L12, BLOC1S5, BPHL, BRD8, BTK, C14orf119, CASP3, CASP6, CASP8AP2, CAVIN2, CBFA2T3, CCAR2, CCDC112, CCDC86, CCNA2, CCNB1, CCNB2, CDC20, CDCA4, CDCA5, CDIP1, CDKAL1, CENPF, CEP57L1, CHCHD4, CIAPIN1, CISD1, CKB, CMAS, CMPK2, CNDP2, CNKSR3, CNP, COPG2, CPNE3, CPT2, CRPPA, CSE1L, CSTF1, CTNNA1, CWC22, DDX56, DEPTOR, DHRS9, DLC1, DLGAP4, DNMT3A, DPP3, DSCC1, DSN1, DTWD1, EXOSC3, EXOSC4, FADD, FAM217B, FANCF, FANCL, FARSB, FASTKD4, FEN1, FOXJ1, FSAF1, GCA, GCHFR, GFI1B, GLE1, GOLPH3L, GOPC, GRAP2, GTF2H1, GTF3C5, H2AC25, H2BC15, HBG2, HDAC7, HDHD2, HILPDA, HMGCL, HMMR, HOXB4, HS6ST1, HYAL2, IGF2BP1, IGF2BP3, IGFBP2, INKA1, INTS13, INTS14, IRAG2, IVD, JPT2, JUP, KCNK17, KCNK6, KDM4A, KDM5B, KEAP1, KIF22, KLF1, KLHL23, KNSTRN, KRCC1, KRI1, KRIT1, LEO1, LRIF1, LRR1, LRRC61, LXN, LYSET, MACROH2A2, MAEA, MAGEF1, MAP1A, MAT2B, MCMBP, MDK, MECR, MED24, MEF2C, MEIS2, METTL13, METTL3, MEX3A, MFAP1, MGME1, MIPEP, MITF, MIX23, MKI67, MRM2, MRPL17, MRPL35, MRPL49, MRPS9, MSH2, MSRB1, MYD88, NAGK, NAT10, NDN, NMT2, NOC3L, NOL8, NRROS, NUP62, ORC6, PCTP, PCYT2, PDE6G, PEX19, PHF23, PITPNB, PPM1H, PPP1R10, PPP1R8, PREP, PRPSAP2, PRR14L, PRSS21, PRXL2A, PUM3, RAB10, RABEP1, RABEPK, RAD17, RANBP3, RANGAP1, RARS1, RARS2, RBM4B, RFC3, RGS18, RHNO1, RHOBTB3, RHOC, RHOT1, RIC8A, RNF20, RNF34, RPP25L, RRM2, RSBN1L, RSPRY1, RXRB, SAC3D1, SAYSD1, SDAD1, SEC23IP, SGO1, SGO2, SLA, SLC38A1, SMIM8, SNUPN, SNX1, SNX12, SPC25, SPOP, STK38, STXBP5, SUCLG2, SURF6, SUSD3, SYK, SYNRG, TAF1B, TAF6, TAL1, TCAF1, TDP1, TGIF2, THOC5, TM2D2, TMEM126B, TMEM60, TNFRSF1A, TNFSF10, TOP2A, TP53I3, TP53RK, TRIM27, TRIP11, TRMT13, TSFM, TSNAX, TSPAN14, UBE2C, UBE2G1, UBE2T, UBL4A, UBR7, UMPS, USP5, UTP6, VAPB, VAV1, VCF1, VPS72, WDR6, WDR77, XXYLT1, ZC3HC1, ZMYND8, ZNF146, ZNF195, ZNF521, ZNF672

Column: mmc7.xlsx-cl17_FBM_vs_other_tissues-Supplemental_Table_6_Significantly_upregulated_genes_for_each_tissue_per_cluster_related_to_STAR_Methods_Quantification_and_Statistical_Analysis
Genes (36): ADAM17, ADGRE5, AZU1, BHLHE40, CCL3, CCL4, CD83, CFD, CSRNP1, GADD45B, HCAR3, HSPA1B, KLF10, KLF2, KLF4, LMNA, MPO, NFAT5, NFKB1, NINJ1, PLK3, PRNP, PRTN3, PRXL2C, PTAFR, PTX3, RGCC, RHOB, S100A10, SERTAD1, SKIL, TIPARP, TPSB2, TRIB1, ZC3H12A, ZFAND2A

Column: mmc7.xlsx-cl17_PBM_vs_other_tissues-Supplemental_Table_6_Significantly_upregulated_genes_for_each_tissue_per_cluster_related_to_STAR_Methods_Quantification_and_Statistical_Analysis
Genes (290): A1BG, AAK1, ABCC1, ABHD17A, ACO1, AFF1, AGO3, AGPAT5, AHCYL1, AIG1, AKR1C3, AKT1, ANKRD17, ANKRD26, ANKRD36C, AOAH, ARFGEF1, ARHGAP5, ATF7IP, ATL3, ATP8B4, BACH1, BCL7C, BCR, BLTP2, BRCA1, BRI3, BRI3BP, BTN3A2, C21orf58, CAB39, CARS2, CAST, CCDC171, CCDC57, CCDC6, CCNY, CD38, CD81, CDC42BPA, CDK13, CEBPA, CHAF1A, CISD3, CLEC12A, CLPTM1L, CNKSR3, CNOT11, CNST, CNTLN, COPRS, CPT1A, CREBZF, CRTAP, CSNK1G2, CTBS, CTSZ, DDX42, DIAPH1, DIPK1B, DLG1, DPPA4, DST, DTWD2, DUS1L, DYRK1A, ECI1, EDEM3, EIF4G3, ELK4, EMID1, ENDOG, EP400, EPB41, ERAP1, ERBIN, ERC1, EREG, ERN1, ETS1, ETV6, EVA1B, EXOSC6, FAF1, FAM117A, FAM120A, FAM20B, FAM89B, FKBP11, FKBP5, FLNA, FNDC3B, FRY, FRYL, GATAD1, GATD3, GLS, GPSM2, GRK2, GRK6, GTPBP6, HECTD4, HERC2, HEXD, HGF, HGSNAT, HIPK2, HLA-DRB5, HOXA10, IFI6, IKZF2, IL17RA, IL18, IMPA2, INO80, INPP5D, IRAK1, IRAK3, KCMF1, KCTD20, KDM2A, KIDINS220, KLF13, KLHL6, LDAF1, LMO2, LNPEP, LPGAT1, LRRC58, LRRC75A, LTBP1, MAN1A1, MAP3K1, MAP7, MAP7D3, MBD2, MBP, MBTPS1, MCPH1, MED12L, MGA, MIB1, MLXIP, MMS22L, MPHOSPH9, MPRIP, MS4A2, MSL1, MSRB2, MSRB3, MT-ATP8, MTR, MTURN, MYO9B, MZB1, NAALADL1, NAIP, NBAS, NCOA1, NFIC, NFIL3, NIN, NPW, NR2C1, NUDT3, NUMA1, OGT, ORAI1, OSBPL1A, PARP4, PAXBP1, PBX1, PCNX4, PGRMC2, PHACTR2, PHACTR4, PHC2, PHF10, PHKB, PIK3AP1, PIP4K2A, PKD2, PLCG2, PPP1R35, PPP2R2D, PPP6R1, PRKG2, PSMB9, PSMG4, PSTPIP2, PTGER2, PTMS, PTPN11, PTPRA, PUM2, PURA, R3HDM1, R3HDM2, RAB3D, RABL6, RCC1L, RCOR1, RERE, RETREG2, RNF125, RNF213, RNPEPL1, ROCK2, RPAP2, RPS6KA3, RPS6KA5, RREB1, RUFY2, SACK1F, SAMD1, SAP30, SFT2D2, SH3GLB2, SHPRH, SIK3, SLC12A6, SLC25A29, SLC26A2, SLC2A4RG, SLC4A7, SLC66A2, SLK, SLMAP, SMAP2, SMG6, SNTB1, SPG11, SPPL2B, SPTAN1, SRGAP3, ST8SIA6, STAT5B, STK11, STK17B, STK24, STK32C, STX17, TAF10, TAOK1, TARBP1, TCF3, TMEM220, TMEM259, TNIK, TNRC18, TOPBP1, TP53INP1, TPCN1, TPSAB1, TRAPPC12, TRIM56, TSPAN3, TSPYL2, TSR3, TTC27, TTLL7, UBE2M, UBN2, UGGT1, USF2, UTRN, VAV3, VEGFB, VKORC1L1, VPS13A, VPS13C, WEE1, WNK1, XIAP, XRN1, YPEL3, ZBTB20, ZBTB44, ZBTB7A, ZFX, ZNF148, ZNF33A, ZNF37A, ZNF385D, ZNF43, ZNF639, ZNF652, ZNF704, ZNF787, ZNRF1

Column: mmc7.xlsx-cl17_ABM_vs_other_tissues-Supplemental_Table_6_Significantly_upregulated_genes_for_each_tissue_per_cluster_related_to_STAR_Methods_Quantification_and_Statistical_Analysis
Genes (381): ACBD3, ADNP, ADNP2, AFF1, AFF4, AHCTF1, AIG1, AKAP8L, AKT1, ALYREF, ANKHD1, ANKRD13D, ANKRD36C, AP1G1, AREG, ARFGEF1, ARHGAP5, ARID2, ARL8A, ARL8B, ARRDC3, ASCC3, ASXL1, ATAD2, ATF7IP2, ATL2, ATP11B, ATP13A3, ATP2A2, ATP8B4, B4GALT1, BACH1, BAZ2A, BCL11A, BCL2, BCL7C, BEX2, BLTP1, BLTP3B, BPNT2, BRAF, BRD1, BRI3, C8orf82, CASP2, CASP8, CCDC71L, CCNK, CCNT2, CCNY, CD151, CD2AP, CD81, CDK17, CDKN1B, CEBPA, CEBPB, CHD8, CHP1, CLEC2B, CLIP1, CLPTM1L, CLTC, CLU, COG3, CPT1A, CREBBP, CREBRF, CSF1, CSGALNACT2, CSNK1E, CSNK1G2, CSNK2A2, CUL3, CYLD, CYTH1, DCTN4, DDIT4, DDX39B, DENND3, DENND5A, DMXL1, DNAJB14, DNAJC25, DST, DSTYK, DUS1L, DYNC1LI2, DYNLL2, DYRK1A, ELL2, EMID1, EP300, EPS15, EREG, ERI1, ERO1A, ESYT2, EXOSC6, FAM168B, FAM76B, FAM91A1, FBRSL1, FBXO11, FBXO34, FHIP2A, FKBP14, FMNL1, FNDC3B, FOSL2, FOXO3, FURIN, GAB2, GABARAPL1, GALC, GALNT3, GINM1, GK5, GLTP, GNA13, GPAT4, GRK2, GTPBP6, H1-5, HAPSTR1, HBB, HBP1, HECTD4, HMGXB3, HNRNPLL, HOXA10, HOXA9, HSPA13, HTT, ICE1, ICOSLG, IER5, IFI27L2, IFITM3, IL18, IL3RA, IMPA2, INO80, IP6K1, IRAK1, ITCH, ITGA2B, JMY, JOSD1, KANSL3, KAT6A, KAT6B, KAT7, KCMF1, KDM3A, KDM6A, KIT, KLF13, KLF3, KLF9, KLHL24, KMT2B, KMT2C, KMT5A, LENG8, LLGL2, LPGAT1, LRRC57, LRRC75A, LRRC8A, LTBP1, MADD, MAFG, MAML3, MAN2A1, MAP3K2, MAPKAPK2, MBD2, MCTP2, MECP2, MED12L, MED13, MED23, MEF2D, METRNL, METTL14, MEX3C, MGRN1, MORC3, MPRIP, MSRB3, MT-ATP8, MTMR3, MTMR6, MTURN, MXD4, MYO9B, MYSM1, NAPG, NDRG1, NECAP1, NET1, NFIC, NFIL3, NIBAN1, NIN, NR2C1, NR4A3, NRIP1, NT5M, NUP214, NUP98, OGFRL1, OGT, OPA1, OSBP, OSER1, OSGIN2, OSM, PAG1, PAXBP1, PBX1, PCGF5, PCIF1, PDE4D, PELI1, PELI2, PER1, PHACTR4, PHC2, PHF12, PHTF1, PIAS2, PIKFYVE, PKN2, PLEKHA2, PLEKHA3, PLEKHM2, POGZ, POM121, POM121C, PPM1A, PPP2R2D, PPP6R3, PRKX, PROK2, PRRC2B, PSMB9, PTAR1, PTBP2, PTMS, PTPN11, PTPRE, PUM2, PXK, PYGL, QKI, RAB21, RAB33A, RAB8B, RANBP2, RASGRP3, RBM15B, RBM33, RBM34, RBM38, RC3H1, RC3H2, RCOR1, RCOR3, RERE, RICTOR, RIN3, RIOK3, RLF, RNASE2, RNF103, RNF19A, RNF24, RNF4, RREB1, RYK, SAP30, SATB1, SCARB2, SEC14L1, SEC24D, SECISBP2L, SEMA4D, SERTAD2, SH3GLB2, SKI, SLC12A6, SLC35E1, SLC39A8, SLC66A2, SLC6A6, SLC7A5, SLC9D1, SLK, SMAD5, SMG1, SMG7, SMIM3, SMOX, SOS2, SP3, SPAG9, SPATS2L, SPOPL, SPRY1, SPTAN1, SPTBN1, SSH2, SSX2IP, STAM, STK17B, SUCO, SUN2, SUPT6H, SUSD6, SYTL3, TAB2, TAF1, TAF10, TAPT1, TET2, TFDP1, THUMPD2, TLE3, TLK2, TMEM167B, TMEM259, TMEM41B, TOR1AIP2, TRAPPC10, TRIM8, TRPM7, TSPYL2, TSPYL4, TXNDC11, UAP1, UBA6, UBE2M, UBN1, UBR5, UBXN2A, UGGT1, UHRF2, UNK, USF2, USP12, USP36, USP7, USP9X, UTY, VAV3, VEGFB, VTI1A, WDR59, WHAMM, WIPF2, WWC3, XRN1, YES1, YPEL3, ZBTB7A, ZBTB8A, ZCCHC8, ZDHHC2, ZDHHC20, ZFP91, ZFX, ZMYM2, ZNF254, ZNF639, ZNF704, ZNF787, ZNF791, ZNF800, ZRANB1

Column: mmc7.xlsx-cl18_eFL_vs_other_tissues-Supplemental_Table_6_Significantly_upregulated_genes_for_each_tissue_per_cluster_related_to_STAR_Methods_Quantification_and_Statistical_Analysis
Genes (79): ACTL6A, AIFM1, ANAPC13, ARHGAP25, BANK1, C14orf119, CD180, CD300A, CD34, CD3E, CHCHD10, CHLSN, CLNK, COQ5, CSF1R, CSTF3, DBN1, EGFL7, ELAC2, EVI2A, EXOSC7, FDFT1, FHIT, FNTA, G6PD, GOPC, H1-0, H2AC6, HACD3, HBG2, HIBCH, HVCN1, IGF2BP1, IGF2BP2, IL6R, INKA1, ISG15, ISYNA1, ITM2A, JUP, KIF17, LEO1, LY6E, LYAR, MAGED2, MDK, MEST, MGME1, MRPL15, MRPL39, MRPS18A, MRPS27, MS4A1, MT2A, MTIF3, MYD88, NEK6, NMI, NUP37, PAPSS1, PRAM1, PREB, PTK2B, PYM1, RAMP1, SAAL1, SDAD1, SFMBT2, SLA, SNAPIN, SNRNP40, TEX30, TIFAB, TMEM107, TNFRSF1A, TRH, TRIP11, WDR77, ZCCHC7

Column: mmc7.xlsx-cl18_FL_vs_other_tissues-Supplemental_Table_6_Significantly_upregulated_genes_for_each_tissue_per_cluster_related_to_STAR_Methods_Quantification_and_Statistical_Analysis
Genes (12): B3GNT2, CD79A, CENPW, DUSP10, FKBP4, GNG11, IFRD1, RHOH, SIT1, STIP1, TAF12, ZWINT

Column: mmc7.xlsx-cl18_FBM_vs_other_tissues-Supplemental_Table_6_Significantly_upregulated_genes_for_each_tissue_per_cluster_related_to_STAR_Methods_Quantification_and_Statistical_Analysis
Genes (34): ADGRE5, ARL4A, BHLHE40, CCL3, CCL4, CD55, CD83, CDKN1A, CSRNP1, CXCL8, DNAJB1, DNAJB9, DUSP10, DUSP2, GNG11, H2AC6, ID1, IRS2, KLF10, KLF2, KLF4, LMNA, NINJ1, PIM1, PRTN3, RASGEF1B, RGCC, SERPINF1, SERTAD1, SKIL, TAGAP, TMEM243, TPM2, UBE2D1

Column: mmc7.xlsx-cl18_PBM_vs_other_tissues-Supplemental_Table_6_Significantly_upregulated_genes_for_each_tissue_per_cluster_related_to_STAR_Methods_Quantification_and_Statistical_Analysis
Genes (157): ABHD15, ABHD17A, ACTN4, ADAM10, ADNP, AFF1, AGO3, AHCYL1, AHNAK, AKR1C3, AKT1, ALYREF, ANKRD13D, ANKRD44, ANTXR2, ANXA2, ANXA5, ARFGEF1, ARL2, ATM, ATP2B4, BAHCC1, BCL2, BCL7C, BRI3BP, C1orf162, CALCOCO2, CAST, CCNY, CD81, CHD3, CIB2, CIITA, CLPTM1L, CPT1A, CREBZF, CSNK1G2, CSNK2A2, DGKZ, DNTT, DOCK8, DPYSL2, DUS1L, ECI1, EIF3B, EIF4G3, ESYT2, EXOSC6, FAM120A, FAM89B, FBXO22, FCER1A, FCHSD2, FKBP5, FLNB, FLT3, FRYL, FUT7, GALNT1, GALNT7, GRK2, GSK3A, GTPBP6, H1-4, HDAC9, HDGFL2, HLA-DQA1, HUWE1, IFI27L2, IL18, IMPA2, IRAK1, KDM1A, KIAA0930, KLF13, KMT2A, LAIR2, LMO2, LNPEP, LPGAT1, LY86, MACF1, MAN1A1, MAP2K2, MAP4, MAP4K4, MAPK1, MARCHF9, MBD2, MBP, METRNL, MFSD12, MGLL, MSRB2, MT-ATP8, MT-ND6, MYB, NIN, NSMCE3, NUDT8, NUMA1, OPN3, PDCD7, PDE4B, PDE7A, PECAM1, PHKB, PIP4K2A, PLAGL1, PLEKHO1, PSMB9, PTBP3, R3HDM1, R3HDM2, RAB34, RABL6, RNPEPL1, RPAP2, RSRC1, RUFY1, RUFY3, S100A10, SATB1, SENP6, SIPA1, SLC66A2, SMAP2, SPECC1, SUZ12, TAF10, TASOR, THAP12, TIMP2, TLK1, TM9SF3, TMEM259, TRIM44, TSPO, TSR3, UBE2M, UBTF, UNC93B1, URI1, VAV3, VEGFB, VPS13C, VPS41, WNK1, YPEL3, ZBED1, ZBTB20, ZBTB44, ZDHHC17, ZMIZ1, ZMYM4, ZNF787, ZNRF2
